Source: Rummagene, which extracts columns of genes from supplementary tables. Genes are given as human symbols even where the study used another organism, and not in the table's order.

Genes (14): COL21A1 ACP3 SMYD3 CYP2C8 PI16 CYP2E1 UGT1A10 COL6A5 FCGBP CYP4V2 GNPAT ACADSB MBLAC1 UGT1A3
Column: cells-12-01170.nxml--Human_Homolog_s
Caption: 7, 28 DEGs were identified, including three that were also upregulated on day 5 (**Table 2**)  Functional Annotation of Day 7 DEGsCYP2C8CYP2E1UGT1A10UGT1A3MBLAC1CYP4V2SMYD3ACADSBCKMT1B, CKMT2, CKBFCGBPXDH, AOX1GNPATACPPPI16COL21A1COL6A5

Paper: PMC10136629
